Paper: PMC5582610
Source: Rummagene, which extracts columns of genes from supplementary tables. Genes are given as human symbols even where the study used another organism, and not in the table's order.

Column: peerj-05-3685-s006.docx-0-Gene_symbol
Caption: PCR System (Life Technologies). The primer sequences used in this study are detailed in **Table S5**  Genes identifying term non-laborAll gene products were expressed lower in this group than in the other three groups  Click here for additional data file
Genes (20): IER3 SOCS3 SAA1 NFKBIZ CXCL2 GPR84 ICAM1 SAA2 ZC3H12A CSF3 CXCL1 HLA-DRB1 CXCL5 NFKBIA IRAK2 COXFA4L3 CCL3 IL6 CXCL8 CCL4

Column: peerj-05-3685-s005.docx-0-Gene_symbol
Caption: TL were all expressed higher in TL except for mitochondrially encoded tRNA glycine (MT-TG) (**Table S3**)  Genes identifying term laborGenes in bold font were expressed higher in this group than in the other three groups. Genes not in bold font were expressed lower in this group than in the other three groups  Click here for additional data file
Genes (5): DDX3Y EIF1AY USP9Y UTY RPS4Y1

Column: peerj-05-3685-s004.docx-0-Gene_symbol
Caption: genes that identified PNL were all expressed higher in PNL than in other phenotypes (**Table S2**)  Genes identifying preterm non-laborAll gene products were expressed higher in this group than in the other three groups  Click here for additional data file
Genes (5): CXCL11 HLA-DRB1 ERAP2 CXCL9 HLA-DRB5

Column: peerj-05-3685-s003.docx-0-Gene_symbol
Caption: PL than in the remaining three phenotypes except for SCARNA17, P2RY14, CXCL9 and PDK4 (**Table S1**)  Genes identifying preterm laborGenes in bold font were expressed higher in this group than in the other three groups. Genes not in bold font were expressed lower in this group than in the other three groups  Click here for additional data file
Genes (44): VNN1 GPR84 BPIFB1 BCL2A1 SAA2 TLR2 SOCS3 S100B SLC16A10 CXCL6 IL18R1 SIGLEC14 PTGS2 CXCL9 FDCSP PDK4 MMP9 IER3 SLC43A3 C3AR1 SAMSN1 SGTB PTX3 P2RY14 CEP170 SLPI TDO2 CD177 CSGALNACT2 CHI3L1 LILRA3 LRRC70 IL6 CXCL5 IRAK3 ORM1 IRAK2 CHI3L2 CXCL2 CLEC5A FCGBP SAA1 CCRL2 NFKBIZ
